Paper: PMC8780897
Gene lists read by software from the paper's tables and supplementary files (Rummagene). Names were converted to human gene symbols, whatever the organism studied; row order is not kept.

Column: BTM2-7-e10260-s001.docx-1-Gene
Caption: to confirm the formation of IA on the PDMS surface. As shown in Figure **S1**  Appendix S1: Supporting Information  Click here for additional data file
Genes (7): CCL2 COL1A1 GAPDH IL13 IL1B IL6 SMAD3
